Paper: PMC8750239
Source: Rummagene, which extracts columns of genes from supplementary tables. Genes are given as human symbols even where the study used another organism, and not in the table's order.

Column: cancers-14-00178.nxml--Gene
Caption: years groups identified 17 genes that maintained significantly different expression levels after Bonferroni correction (**Table 2**)  List of differentially expressed genes between recurrence-free survival (RFS) of <1 y and RFS of >5 yrsIL6G6PDTALDO1POLD4SQSTM1CPDBN1TMEM8ATBC1D7SERPINA3GIPC1BAP1TKTTLCD1SLC4A3PKMMTX1
Genes (17): G6PD MTX1 TKT CP PKM TLCD1 BAP1 DBN1 GIPC1 IL6 SQSTM1 PGAP6 POLD4 SLC4A3 TALDO1 TBC1D7 SERPINA3
